Paper: PMC6360809
Source: Rummagene, which extracts columns of genes from supplementary tables. Genes are given as human symbols even where the study used another organism, and not in the table's order.

Column: supp_gr.238279.118_Supplemental_Table_S1.docx-0-Data_ID
Caption: Supplemental Material
Genes (8): MSH5, RLN2, PPP1R3A, GPANK1, PRB3, CD4, BAG6, CLIC1
